Paper: PMC7924746
Gene lists read by software from the paper's tables and supplementary files (Rummagene). Names were converted to human gene symbols, whatever the organism studied; row order is not kept.

Column: pgen.1009378.s014.docx-0-ANE1-associated_cytokines
Caption: include pro-inflammatory cytokines such as IL6, TNFα, IL10, IFNγ, sTNFα receptor, and IL15 [21–27] (**S1 Table**)  ANE1-associated cytokines from case reports dating back to 1998.(DOCX)  Click here for additional data file
Genes (5): IL10, IL15, IL2, IL5, IL6
